Paper: PMC8217828
Source: Rummagene, which extracts columns of genes from supplementary tables. Genes are given as human symbols even where the study used another organism, and not in the table's order.

Column: DataSheet_2.xlsx-Tab_S1_OncoScreen_520_v3-520_Gene
Caption: A commercially available panel consisting of 520 cancer-related genes ( **Table S1**)  Click here for additional data file
Genes (131): ABL1, ABL2, AKT1, AKT2, AKT3, ALK, ALOX12B, AMER1, APC, AR, ARAF, ARID1A, ARID1B, ARID2, ASXL1, ATM, ATR, ATRX, AURKA, AURKB, AXIN1, AXL, BAP1, BARD1, BCL2, BCL2L1, BCL6, BCOR, BLM, BRAF, BRCA1, BRCA2, BRD4, BRIP1, BTK, CARD11, CBFB, CBL, CHD2, CHD4, CSF3R, CUL4B, DNMT3B, FLCN, FLT1, FLT3, FLT4, FOXL2, FOXO1, FOXP1, FUBP1, FYN, GALNT12, GATA1, GATA2, GATA3, GLI1, GNA11, GNAQ, GNAS, GREM1, GRIN2A, GRM3, GSK3B, GSTM1, GSTT1, H1-2, H2BC5, H3-3A, H3-5, H3C1, H3C10, H3C2, H3C3, H3C4, H3C6, H3C8, HGF, INPP4A, INSR, MAP3K13, MST1R, NCOR1, NEB, NOTCH2, NOTCH3, NPM1, NRAS, NSD1, NTHL1, NTRK1, NTRK2, NTRK3, NUP93, PAK3, PALB2, PAX5, PBRM1, PDGFRA, PDGFRB, PIK3C2G, PIK3CA, PIK3CB, PIK3CG, PIK3R1, PIK3R2, PLCG2, PMS1, PMS2, POLD1, POLE, POM121L12, PPP2R1A, PPP2R2A, PRDM1, PREX2, PRKAR1A, PRKDC, PRKN, PTCH1, PTEN, PTPRS, PTPRT, RASA1, RUNX1T1, SNCAIP, STK40, TAF1, TCF3, TCF7L2, TRRAP

Column: DataSheet_2.xlsx-Tab_S1_OncoScreen_520_v3-Unnamed_1
Caption: A commercially available panel consisting of 520 cancer-related genes ( **Table S1**)  Click here for additional data file
Genes (131): ACVR1B, APCDD1, BACH1, BBC3, BCR, CASP8, CCN6, CCND1, CCND2, CCND3, CCNE1, CD274, CD79A, CD79B, CDC73, CDH1, CDK12, CDK4, CDK6, CDK8, CDKN1A, CDKN1B, CDKN1C, CDKN2A, CDKN2B, CDKN2C, CEBPA, CENPA, CHD1, CHEK1, CHEK2, CIC, CREBBP, CRKL, CRLF2, CSF1R, CTCF, CTLA4, CTNNB1, CUL3, DAXX, DDR2, DICER1, DNMT3A, DOT1L, ERCC2, EWSR1, FGF23, FGF6, FGF7, GATA4, GATA6, GID4, GNA13, H3-3B, H3-4, H3C11, H3C12, H3C13, H3C7, HDAC2, HLA-A, HNF1A, HNF1B, HRAS, HSD3B1, IDH1, IDH2, IGF1R, IGF2, IKBKE, IKZF1, IL10, IL7R, INHBA, INPP4B, IRF4, IRS1, IRS2, JAK1, JAK2, JAK3, JUN, KDM5A, KDM5C, KDM6A, KDR, KEAP1, KIT, KLF4, KMT2A, KMT2C, KMT2D, KRAS, LATS1, MAGI2, MYOD1, PDCD1, PDCD1LG2, PGR, PHOX2B, PPM1D, PRSS8, PTPN11, PTPRD, RAB35, RAC1, RAD50, RAD51, RAD51B, RAD51C, RAD51D, RAD52, RAD54L, RAF1, RARA, RB1, RBM10, RET, RICTOR, RIT1, RNF43, ROS1, RYBP, SDHAF2, SH2D1A, SOX10, TIPARP, TMEM127, VTCN1, XIAP

Column: DataSheet_2.xlsx-Tab_S1_OncoScreen_520_v3-Unnamed_2
Caption: A commercially available panel consisting of 520 cancer-related genes ( **Table S1**)  Click here for additional data file
Genes (131): ABRAXAS1, ANKRD11, ARFRP1, ARID5B, ASXL2, BCL2L11, BCORL1, BIRC3, BMPR1A, CALR, CD276, CRBN, CYLD, CYP17A1, DCUN1D1, E2F3, EED, EGFL7, EGFR, EIF1AX, EIF4A2, EMSY, EP300, EPCAM, EPHA3, EPHA5, EPHA7, EPHB1, ERBB2, ERBB3, ERBB4, ERCC1, ERCC4, ERG, ERRFI1, ESR1, EZH2, FANCA, FANCC, FANCD2, FANCE, FANCF, FANCG, FANCI, FANCL, FAS, FAT1, FAT3, FBXW7, FGF12, FGF14, FGF19, FGF3, FGF4, FGFR1, FGFR2, FGFR3, FGFR4, FH, FRS2, GABRA6, GPS2, HSP90AA1, ICOSLG, IFNGR1, KAT6A, KEL, KLHL6, LATS2, LMO1, LRP1B, MAP2K1, MAP2K2, MAP2K4, MAP3K1, MAPK1, MAPK3, MAX, MCL1, MDC1, MDM2, MDM4, MST1, NEGR1, NOTCH4, NRG1, PAK1, PAK5, PARP2, PARP3, PARP4, PIK3CD, PIK3R3, PIM1, PPP6C, QKI, REL, RHEB, RPS6KA4, RPS6KB2, RPTOR, RUNX1, SDHA, SDHB, SDHC, SDHD, SETD2, SF3B1, SH2B3, SHQ1, SLX4, SMAD2, SMAD3, SMAD4, SMARCA4, SMARCB1, SMO, SOCS1, TENT5C, TET1, TGFBR1, TRAF2, VEGFB, VEGFC, XRCC3, YAP1, YES1, ZFHX3, ZNF217, ZNRF3, ZRSR2

Column: DataSheet_2.xlsx-Tab_S1_OncoScreen_520_v3-Unnamed_3
Caption: A commercially available panel consisting of 520 cancer-related genes ( **Table S1**)  Click here for additional data file
Genes (126): ACVR1, ADGRA2, ATF1, AXIN2, B2M, BCL10, BCL2L2, BTG1, CHUK, COP1, CTNNA1, CUL4A, CXCR4, DIS3, DNAJB1, DNMT1, EIF4E, ELOC, EPHA2, ERCC3, ERCC5, FANCM, FCGR2B, FGF10, FOXA1, H3C14, HDAC1, HDAC4, HOXB13, ID3, IGF1, INHA, IRF2, LYN, LZTR1, MALT1, MAP3K14, MED12, MEF2B, MEN1, MET, MGA, MITF, MLH1, MLH3, MPL, MRE11, MSH2, MSH3, MSH6, MTOR, MUTYH, MYC, MYCL, MYCN, MYD88, NBN, NCOA3, NF1, NF2, NFE2L2, NFKBIA, NKX2-1, NKX3-1, NOTCH1, NR4A3, PARP1, PDK1, PDPK1, PIK3C2B, PIK3C3, PLK2, PMAIP1, PNRC1, PRKCI, PTK2, RAD21, RANBP2, RECQL4, RHOA, RPA1, SLIT2, SMARCD1, SOX17, SOX2, SOX9, SPEN, SPOP, SPTA1, SRC, SRSF2, STAG2, STAT3, STAT4, STAT5A, STAT5B, STK11, SUFU, SUZ12, SYK, TACC3, TBX3, TERT, TET2, TGFBR2, TMPRSS2, TNFAIP3, TNFRSF14, TNFSF11, TOP1, TOP2A, TP53, TP63, TRAF7, TSC1, TSC2, TSHR, U2AF1, VEGFA, VHL, WRN, WT1, XPO1, XRCC2, ZBTB2, ZNF703

Column: DataSheet_2.xlsx-Tab_S3_clean_report-Gene
Caption: A commercially available panel consisting of 520 cancer-related genes ( **Table S1**)  Click here for additional data file
Genes (307): ABL1, ABL2, ADGRA2, AKT1, AKT2, ALK, ALOX12B, AMER1, ANKRD11, APC, AR, ARID1A, ARID1B, ARID2, ARID5B, ASXL1, ASXL2, ATM, ATR, ATRX, AURKB, AXL, BAP1, BARD1, BCL6, BCOR, BIRC3, BLM, BMPR1A, BRCA1, BRCA2, BRD4, BRIP1, BTG1, BTK, CARD11, CCND1, CCND2, CCND3, CCNE1, CD274, CD276, CD79A, CD79B, CDC73, CDH1, CDK12, CDK6, CDK8, CDKN2A, CDKN2B, CEBPA, CHD1, CHD2, CHD4, CIC, CREBBP, CRLF2, CSF1R, CSF3R, CTCF, CTLA4, CTNNB1, CUL3, CXCR4, CYLD, CYP17A1, DAXX, DDR2, DICER1, DNMT3A, DNMT3B, DOT1L, E2F3, EGFR, EMSY, EP300, EPHA2, EPHA3, EPHA5, EPHA7, EPHB1, ERBB2, ERBB3, ERBB4, ERCC1, ERCC2, ERG, ERRFI1, ESR1, FANCA, FANCD2, FANCG, FANCI, FANCL, FANCM, FAT1, FAT3, FCGR2B, FGF10, FGF14, FGF19, FGF3, FGF4, FGFR1, FGFR2, FGFR3, FGFR4, FH, FLCN, FLT1, FLT3, FLT4, FOXL2, FOXO1, FOXP1, FYN, GABRA6, GALNT12, GATA1, GATA2, GATA3, GLI1, GNA11, GNAQ, GNAS, GREM1, GRIN2A, GRM3, GSK3B, H1-2, H3-4, H3-5, H3C1, H3C2, H3C3, H3C4, H3C6, HGF, HNF1A, HNF1B, HRAS, HSD3B1, HSP90AA1, ID3, IDH1, IDH2, IGF1, IGF1R, IGF2, IKZF1, IL7R, INHA, INHBA, INPP4A, INPP4B, INSR, IRF2, IRF4, IRS1, IRS2, JAK1, JAK2, JUN, KAT6A, KDM5A, KDM5C, KDM6A, KDR, KIT, KMT2A, KMT2C, KMT2D, KRAS, LATS1, LATS2, LRP1B, LZTR1, MAP2K1, MAP2K2, MAP2K4, MAP3K1, MAP3K13, MAPK3, MED12, MEF2B, MEN1, MET, MLH1, MLH3, MPL, MSH2, MSH3, MSH6, MST1, MST1R, MTOR, MUTYH, MYCN, MYD88, MYOD1, NEB, NF1, NFKBIA, NKX2-1, NOTCH1, NOTCH2, NOTCH3, NPM1, NR4A3, NSD1, NTRK1, NTRK2, NTRK3, PAK3, PAK5, PALB2, PARP1, PAX5, PBRM1, PDGFRA, PDGFRB, PGR, PIK3C2G, PIK3CA, PIK3CB, PIK3CG, PIK3R1, PIK3R2, PLCG2, PMS1, POLD1, POLE, POM121L12, PRDM1, PREX2, PRKDC, PRKN, PTCH1, PTEN, PTPN11, PTPRD, PTPRS, PTPRT, RAD51D, RAD52, RAD54L, RANBP2, RB1, RBM10, REL, RET, RICTOR, ROS1, RPS6KA4, RPS6KB2, RPTOR, RUNX1, RUNX1T1, SDHA, SDHC, SETD2, SH2B3, SLX4, SMAD2, SMAD4, SMARCA4, SMO, SNCAIP, SOX17, SOX2, SOX9, SPEN, SPTA1, SRC, STAG2, STK11, STK40, SUFU, SUZ12, TAF1, TBX3, TCF3, TCF7L2, TERT, TET2, TGFBR2, TIPARP, TMPRSS2, TNFAIP3, TOP1, TOP2A, TP53, TP63, TRAF2, TRRAP, TSC1, TSC2, TSHR, U2AF1, WRN, XPO1, YAP1, ZFHX3, ZNF217, ZNF703, ZNRF3
